Paper: PMC4008663 (part 2 of 2)
Source: Rummagene, which extracts columns of genes from supplementary tables. Genes are given as human symbols even where the study used another organism, and not in the table's order.

Column: NIHMS527372-supplement-table_1c.xlsx-S1C_Sucrose-C_Label-Free-Gene_Name
Genes (1685): A2M AAMDC ABCB1 ABCC2 ABCC4 ABCE1 ABHD14B ABHD17B ABHD17C ABI1 ABRACL ACAT2 ACE ACE2 ACLY ACO1 ACOT1 ACP1 ACP2 ACP3 ACSL4 ACTBL2 ACTC1 ACTG1 ACTN1 ACTN4 ACTR1A ACTR2 ACTR3 ACY1 ACY3 ACYP2 ADAM10 ADAM9 ADGRF1 ADGRF5 ADH1C ADH5 ADH6 AFMID AGRN AHCY AHCYL1 AHNAK AHSA1 AIDA AIF1L AK1 AKAP12 AKAP7 AKR1A1 AKR1B1 AKR1C1 AKR1C3 AKR7A2 AKR7A3 ALAD ALB ALDH1A1 ALDH1A3 ALDH1L1 ALDH3B1 ALDH7A1 ALDH8A1 ALDH9A1 ALDOA ALDOB ALDOC ALOX15B ALPI ALPL AMN ANO6 ANPEP ANXA1 ANXA11 ANXA13 ANXA2 ANXA3 ANXA4 ANXA5 ANXA6 ANXA7 ANXA9 AOX1 AP1B1 AP1G1 AP1M2 AP2A2 AP2B1 AP2M1 AP2S1 APC2 APCS APEH APOA1 APOA2 APOD APOE APOH APPL1 APPL2 APRT AQP1 AQP2 AQP7 ARF3 ARF4 ARF5 ARF6 ARG1 ARHGAP1 ARHGAP12 ARHGAP18 ARHGAP27 ARHGAP29 ARHGDIA ARHGDIB ARHGEF10L ARID4B ARL1 ARL13B ARL15 ARL16 ARL3 ARL6 ARL8A ARL8B ARMC9 ARPC1A ARPC1B ARPC2 ARPC3 ARPC4 ARPC5 ARPC5L ARRB1 ARRDC1 ARSF ASAH1 ASH1L ASL ASPA ASPDH ASRGL1 ASS1 ATIC ATP11A ATP12A ATP1A1 ATP1B1 ATP6AP1 ATP6AP2 ATP6V0A1 ATP6V0A4 ATP6V0C ATP6V0D1 ATP6V0D2 ATP6V1A ATP6V1B1 ATP6V1B2 ATP6V1C1 ATP6V1C2 ATP6V1D ATP6V1E1 ATP6V1F ATP6V1G1 ATP6V1G3 ATP6V1H ATP8B1 ATRN AZGP1 AZU1 B2M B9D1 BAG5 BAIAP2 BAIAP2L1 BANF1 BASP1 BAX BBOX1 BBS1 BBS5 BCAM BCAS1 BCR BDH2 BGN BHMT BHMT2 BID BIN1 BIN3 BKGD BLMH BLNK BLVRA BLVRB BOLA2 BPGM BPIFA1 BPIFB1 BPNT1 BRCA1 BRI3 BRK1 BROX BSG BST1 BST2 C11orf52 C1orf116 C1orf21 C2orf15 C3 C6orf132 CA2 CA4 CAB39 CAB39L CACNA2D1 CALB1 CALM1 CALR CAMK2D CAMP CAND1 CAP1 CAPG CAPN1 CAPN2 CAPN5 CAPN6 CAPN7 CAPNS1 CAPS CAPZA1 CAPZA2 CAPZB CARMIL1 CASP14 CAT CBR1 CC2D1A CC2D1B CCDC198 CCM2 CCNY CCNYL1 CCT2 CCT3 CCT4 CCT5 CCT6A CCT7 CCT8 CD151 CD177 CD2AP CD38 CD47 CD55 CD58 CD59 CD63 CD81 CD82 CD9 CDA CDC37 CDC42 CDC42BPB CDC42EP5 CDC50A CDC50B CDH1 CDHR2 CDHR5 CDIP1 CEACAM1 CEACAM5 CEL CEMIP2 CEP104 CFAP20 CFL1 CFL2 CGN CHMP1A CHMP1B CHMP2A CHMP2B CHMP4A CHMP4B CHMP4C CHMP5 CHMP6 CIB1 CILK1 CKB CLDN1 CLDN10 CLDN14 CLDN19 CLDN2 CLDN23 CLDN3 CLDN4 CLDN5 CLDN8 CLIC1 CLIC3 CLIC4 CLIC6 CLRN3 CLTA CLTC CLTRN CLU CMBL CMPK1 CMSS1 CNDP2 CNN2 CNN3 CNP COASY COBLL1 COL15A1 COL6A1 COL6A3 COMMD1 COMMD3 COMT CORO1B COTL1 CPM CPN2 CPNE1 CPNE2 CPNE3 CPNE4 CPNE5 CPNE6 CPNE8 CPPED1 CPQ CPTP CPVL CR1 CRABP1 CRABP2 CRB2 CRB3 CRCT1 CRIM1 CRIP1 CRIP2 CRK CRKL CRYAB CRYL1 CRYM CRYZ CSE1L CSK CSNK1A1 CSNK1G1 CSNK1G2 CSNK1G3 CSPP1 CSRP1 CST4 CSTA CSTB CTDSP1 CTDSPL CTSA CTSC CTSD CTSH CTTN CUBN CUTA CYB561 CYB5A CYBRD1 CYFIP1 CYFIP2 CYRIB CYS1 CYSRT1 CYSTM1 CYTH2 CZIB DAAM1 DAB2 DBI DBNL DCD DCDC2 DCPH1 DCTD DCTN3 DCXR DDAH1 DDAH2 DDC DDT DDX3X DEFA1 DENND2D DHRS11 DIAPH1 DIP2B DIP2C DLGAP4 DMD DMXL1 DNAJA1 DNAJA2 DNAJB1 DNAJB2 DNAJB6 DNAJC5 DNAJC7 DNASE1L1 DNM2 DNPH1 DOCK5 DOCK9 DOP1B DPEP1 DPP3 DPP4 DPYS DRC4 DSC1 DSG1 DSP DSTN DUSP23 DUSP3 DYNC1H1 DYNC2H1 DYNLL1 DYNLRB1 DYRK2 ECHDC1 ECHS1 EDF1 EEF1A1 EEF2 EFHD1 EFHD2 EFR3A EGF EHD1 EHD4 EIF1 EIF1AX EIF1B EIF3K EIF4A2 EIF4H EIF5 EIF5A EIF6 ELMO3 ELOB ELOC EML2 ENO1 ENOPH1 ENOSF1 ENPEP ENPP3 ENPP6 ENPP7 ENTPD2 ENTPD3 ENTPD8 EPCAM EPHX2 EPN1 EPPK1 EPS8 EPS8L1 EPS8L2 ESD ETF1 EVPL EXOC1 EXOC2 EXOC3 EXOC4 EXOC5 EXOC6 EXOC7 EXOC8 EZR F11R F3 FABP1 FABP3 FABP5 FAH FAM151A FAM168A FASN FAT4 FBP1 FCGBP FDPS FERMT2 FGA FGB FGG FGL2 FHIT FIS1 FKBP1A FKBP2 FKBP4 FLG FLG2 FLNB FLOT1 FLOT2 FLVCR2 FN1 FN3K FN3KRP FNBP1L FOLH1 FOLR1 FRK FRY FTCD FTH1 FTL FUOM FXYD2 G6PD GAA GABARAP GABARAPL2 GALE GALK1 GALM GALNS GANAB GAPDH GART GATD1 GBE1 GBP1 GCA GCHFR GCLC GCN1 GDA GDI1 GDI2 GFPT1 GFUS GGACT GGCT GGH GGT1 GIPC1 GIPC2 GK GLB1 GLIPR2 GLO1 GLOD4 GLRX GLRX3 GLTP GM2A GMDS GMFB GMPPA GMPPB GMPR GNA11 GNA13 GNA14 GNA15 GNAI1 GNAI2 GNAI3 GNAO1 GNAQ GNAS GNAZ GNB1 GNB2 GNB4 GNG12 GNG4 GNG5 GNG7 GNMT GNPDA1 GNPNAT1 GOLGA7 GOT1 GP2 GPD1 GPD1L GPI GPM6A GPNMB GPRC5A GPRC5B GPRC5C GPT GPX1 GPX2 GPX4 GRB10 GRB14 GRB2 GRB7 GRHPR GRTP1 GSDMA GSK3A GSK3B GSN GSR GSS GSTA1 GSTM1 GSTM2 GSTM3 GSTM4 GSTO1 GSTP1 GSTT1 GSTZ1 GUCD1 GUK1 GUSB H1-0 H1-10 H2AC4 H3-4 H4C1 HAAO HAGH HBA1 HBB HDDC2 HDHD2 HEBP1 HEBP2 HGD HGS HINT1 HINT3 HLA-B HLA-DMA HLA-DMB HLA-DRA HLA-DRB1 HMGB1 HNMT HOMER1 HOMER2 HP HPCAL1 HPD HPGD HPN HPRT1 HRAS HRNR HSP90AA1 HSP90AB1 HSPA12A HSPA1A HSPA2 HSPA4 HSPA8 HSPB1 HSPG2 HSPH1 HTATIP2 IAH1 IDH1 IDNK IFITM1 IFT172 IFT20 IFT22 IFT25 IFT27 IFT56 IFT70A IGFALS IGFBP7 IL18 IL1RN ILK IMPA1 IMPA2 IMPACT INPP5A IQGAP1 IQGAP2 ISG15 ISOC1 ITCH ITGA3 ITGAV ITGB1 ITGB1BP1 ITM2B ITPA IVL JCHAIN JOSD2 JUP KALRN KCTD12 KCTD3 KHK KIAA0825 KIAA1549 KIF12 KIF21A KIF3A KIF3B KIF5B KIF5C KIFAP3 KLC4 KLHL20 KLK3 KNG1 KPNB1 KPRP KRAS KRIT1 KRT1 KRT10 KRT13 KRT14 KRT16 KRT17 KRT18 KRT19 KRT2 KRT27 KRT31 KRT33A KRT33B KRT34 KRT4 KRT5 KRT6A KRT6B KRT6C KRT7 KRT71 KRT77 KRT78 KRT8 KRT80 KRT85 KRT86 KRT9 L3HYPDH LAMA5 LAMC1 LAMP1 LAMP2 LAMTOR1 LAMTOR2 LAMTOR3 LAMTOR4 LANCL1 LANCL2 LAP3 LASP1 LCN2 LCP1 LDHA LDHB LGALS1 LGALS2 LGALS3 LGALS3BP LGALS4 LGALS7 LGALS8 LHFPL2 LHPP LIMA1 LIME1 LIN7C LITAF LMAN2 LRATD2 LRP1 LRP2 LRRC57 LRRK2 LRSAM1 LTA4H LTF LXN LY6D LYN LYPLA1 LYPLA2 LYPLAL1 LYZ LZIC LZTFL1 MAN1A1 MAN2A1 MAP2K1 MAP2K2 MAP2K3 MAPK1 MAPK13 MAPRE1 MARCKS MARCKSL1 MARVELD3 MASP2 MAT2A MBLAC2 MCTS1 MDH1 MDP1 MEAK7 MEGF8 MELTF MEMO1 MFGE8 MFSD12 MGAM MGLL MGRN1 MGST1 MIF MINDY1 MINK1 MIOX MIPOL1 MISP MITD1 MLPH MME MOB1B MOCS2 MPDZ MPI MPO MPST MRAS MSN MSRA MT1G MTAP MTHFD1 MTM1 MTMR12 MTPN MTUS2 MUC1 MUC13 MUC4 MUC5B MUC6 MVB12A MVB12B MXRA8 MYCBP MYH14 MYH9 MYL12A MYL6 MYO1B MYO1C MYO1D MYO1E MYO5A MYO5B MYO6 MYOF NAAA NAALAD2 NAGK NAGLU NAMPT NANS NAP1L4 NAPA NAPG NAPRT NAPSA NARS1 NAT8 NAXD NAXE NBEAL2 NCCRP1 NCK2 NCKAP1 NCS1 NCSTN NDRG1 NEBL NEDD4L NEDD8 NF2 NHERF1 NHERF2 NHSL3 NIBAN1 NIBAN2 NIT1 NIT2 NKIRAS2 NME1 NME2 NPC1L1 NPEPPS NPHS2 NQO1 NQO2 NRAS NSD1 NSF NT5C NT5C2 NT5E NTPCR NUBP2 NUDT16 NUDT16L1 NUDT2 NUDT4 NUDT5 NUTF2 OLA1 OLFM4 OSBP OSTF1 OTUB1 OXSR1 PABPC1 PACS1 PACSIN2 PACSIN3 PADI3 PAFAH1B1 PAFAH1B2 PAFAH1B3 PAH PAK4 PAK6 PALM PALS1 PARD3B PARD6B PARK7 PARVA PATE1 PATJ PBDC1 PBLD PBRM1 PCBD1 PCBD2 PCBP1 PCBP2 PCK1 PCMT1 PCNX4 PCTP PCYOX1 PCYT2 PDCD10 PDCD5 PDCD6 PDCD6IP PDE8A PDIA3 PDIA6 PDLIM1 PDLIM2 PDLIM5 PDXK PDZD11 PDZK1 PDZK1IP1 PEA15 PEBP1 PEF1 PELI2 PEPD PFDN1 PFDN2 PFDN4 PFDN5 PFKL PFN1 PFN2 PGAM1 PGAP6 PGCKA1 PGD PGK1 PGLS PGM1 PGM2 PGM3 PGPEP1 PHACTR2 PHACTR4 PHGDH PHLDA3 PHPT1 PI4KA PICALM PIGR PIK3C2G PIN1 PIN4 PIP PIP4K2B PIP4K2C PIP5K1C PITHD1 PITPNA PITPNB PKD1 PKD2 PKHD1 PKLR PKM PKN2 PLA2G2A PLCB3 PLCB4 PLCD1 PLCG2 PLEKHA1 PLEKHB2 PLEKHF1 PLEKHF2 PLIN3 PLLP PLP1 PLPBP PLPP1 PLPPR1 PLS1 PLS3 PLSCR1 PLSCR3 PLSCR4 PMM2 PMVK PNKD PNP PNPO PODXL PPA1 PPCS PPIA PPIB PPIH PPIL1 PPIL3 PPL PPM1A PPME1 PPP1CA PPP1CB PPP1R16A PPP1R7 PPP2CB PPP2R1A PPP2R2A PPP3CA PRCP PRDX1 PRDX2 PRDX5 PRDX6 PREP PRKACA PRKACB PRKAG1 PRKAR1A PRKAR2A PRKCA PRKCD PRKCH PRKCI PRKCZ PROCR PROM1 PROM2 PROSER2 PROZ PRPF8 PRPS2 PRR15 PRR15L PRSS8 PRXL2B PSAP PSAPL1 PSAT1 PSCA PSEN1 PSENEN PSKH1 PSMA1 PSMA2 PSMA3 PSMA4 PSMA5 PSMA6 PSMA7 PSMB1 PSMB2 PSMB3 PSMB4 PSMB5 PSMB6 PSMB7 PSMB8 PSMB9 PSMC5 PSMD10 PSMD11 PSMD12 PSMD2 PSMD3 PSMD5 PSMD8 PSMD9 PSME1 PSME2 PTER PTGES3 PTGR1 PTGR2 PTP4A1 PTP4A2 PTPA PTPN11 PTPN13 PTPN21 PTPN23 PTPN6 PTPRJ PTPRO PTRHD1 PUDP PVALB PYCARD PYGB QDPR QNG1 QPRT RAB10 RAB11A RAB11B RAB11FIP1 RAB11FIP2 RAB11FIP5 RAB12 RAB13 RAB14 RAB17 RAB18 RAB19 RAB1A RAB1B RAB20 RAB21 RAB22A RAB23 RAB24 RAB25 RAB27A RAB27B RAB28 RAB29 RAB2A RAB32 RAB34 RAB35 RAB3B RAB3D RAB43 RAB4B RAB5A RAB5B RAB5C RAB6A RAB6B RAB7A RAB8A RAB8B RAB9A RABIF RAC1 RAC2 RAD23B RALA RALB RALBP1 RALGAPA2 RALGAPB RAN RANBP1 RAP1A RAP1B RAP1GAP RAP1GDS1 RAP2A RAP2B RAP2C RAPGEF3 RASA2 RASSF5 RBBP9 RBKS RBP4 RBP5 RDX RENBP RETN RGN RHCG RHEB RHOA RHOB RHOC RHOD RHOF RHOG RHOQ RHPN2 RIC8A RIDA RILPL2 RIPOR1 RNASE2 RNASE7 RNH1 RNPEP ROCK1 RP2 RPA2 RPE RPIA RPL11 RPL12 RPL22 RPL23 RPL30 RPL31 RPL35A RPLP2 RPS10 RPS12 RPS13 RPS15A RPS16 RPS18 RPS19 RPS20 RPS25 RPS27A RPS27L RPS28 RPS3 RPS7 RPSA RRAGA RRAGC RRAS RRAS2 RSPRY1 RSU1 RTCA RTCB RTN4 RTRAF S100A1 S100A10 S100A11 S100A13 S100A14 S100A16 S100A2 S100A4 S100A6 S100A7 S100A8 S100A9 S100P SAMM50 SAR1A SAT2 SBDS SCAMP1 SCAMP2 SCARB2 SCIN SCPEP1 SCRN1 SCRN2 SDC2 SDC4 SDCBP SDCBP2 SDSL SEC14L2 SELENBP1 SEMA3C SEMG1 SEMG2 SEPTIN8 SERINC1 SERINC2 SERINC3 SERINC5 SERPINA1 SERPINA4 SERPINA5 SERPINB1 SERPINB12 SERPINB3 SERPINB6 SERPING1 SF3B6 SFN SFT2D2 SH2D4A SH3BGRL SH3BGRL2 SH3BGRL3 SH3BP4 SH3GL1 SH3GL2 SH3GLB2 SH3KBP1 SH3TC2 SH3YL1 SHANK2 SHISA4 SHMT1 SI SIRPA SKP1 SLC12A1 SLC12A2 SLC12A3 SLC13A1 SLC13A2 SLC13A3 SLC15A1 SLC15A2 SLC16A4 SLC17A5 SLC1A1 SLC1A5 SLC22A11 SLC22A12 SLC22A13 SLC22A2 SLC22A4 SLC22A5 SLC22A6 SLC22A8 SLC23A1 SLC26A11 SLC26A2 SLC26A4 SLC27A2 SLC28A1 SLC2A2 SLC2A5 SLC2A9 SLC31A1 SLC34A3 SLC35F6 SLC36A1 SLC36A2 SLC3A1 SLC3A2 SLC44A1 SLC44A2 SLC44A4 SLC47A1 SLC4A4 SLC5A1 SLC5A10 SLC5A11 SLC5A12 SLC5A2 SLC5A8 SLC5A9 SLC6A13 SLC6A19 SLC7A8 SLC7A9 SLC9A3 SLCO4C1 SLK SLPI SMAD3 SMIM24 SMO SMPDL3B SMS SNAP23 SNAP29 SNCG SND1 SNF8 SNRPD3 SNX12 SNX17 SNX18 SNX2 SNX3 SNX33 SNX6 SNX9 SOD1 SOD3 SORD SPAG1 SPAST SPINT1 SPR SPRR1A SPRR3 SPTAN1 SRC SRGAP2 SRI SRP14 SSH3 ST13 STAM STAM2 STAMBP STAP1 STAP2 STAT1 STAT3 STEAP2 STEAP4 STIP1 STK10 STK11 STK24 STK25 STK26 STK38 STK39 STK4 STOM STRADB STRAP STUB1 STUM STX3 STX7 STXBP1 STXBP2 STXBP4 STXBP6 STYK1 SUCNR1 SULT1A1 SULT1C2 SUMO2 SUSD2 SVIP SYK SYNGR2 SYT7 SYTL1 SYTL2 SYTL4 SYTL5 TAGLN2 TALDO1 TAOK1 TAOK2 TAOK3 TARS1 TAX1BP3 TBC1D10A TBC1D24 TBCA TBCB TC2N TCP1 TDRP TF TFG TGM3 TGM4 THBS1 THY1 TKFC TKT TLN1 TLNRD1 TM7SF3 TMA7 TMBIM1 TMCO1 TMEM106A TMEM192 TMEM47 TMEM52B TMEM63A TMPRSS11D TMPRSS2 TNFAIP2 TNFAIP8 TOGARAM1 TOLLIP TOM1 TOM1L1 TOM1L2 TOMM34 TP53I3 TPI1 TPM3 TPM4 TPMT TPP1 TPPP3 TPT1 TRAPPC1 TRAPPC3 TRAPPC4 TREH TRIM47 TRIP10 TRMT112 TRPV5 TSG101 TSN TSPAN1 TSPAN14 TSPAN3 TSPAN4 TSPAN6 TSPAN8 TSPAN9 TSTD1 TTC38 TTLL12 TTYH3 TUBA1B TUBA1C TUBA4A TUBAL3 TUBB TUBB2B TUBB3 TUBB4B TWF1 TWF2 TXN TXNDC17 TXNIP TXNL1 UACA UAP1 UBA1 UBE2D2 UBE2K UBE2L3 UBE2M UBE2N UBE2V1 UBE2V2 UBL3 UBL5 UBTD1 UBTD2 UBXN6 UCHL1 UCHL3 UEVLD UFC1 UFM1 UGDH UGP2 ULK3 UMOD UNC13B UNC5CL UPK1A UPK1B UPK2 UPK3A UPK3BL1 UROD USP12 USP14 USP5 USP6NL USP8 VAMP3 VAMP5 VAMP7 VAMP8 VASN VASP VAT1 VAV3 VBP1 VCL VCP VILL VIM VMO1 VNN1 VPS25 VPS26A VPS28 VPS29 VPS35 VPS36 VPS37A VPS37B VPS37C VPS37D VPS4A VPS4B VPS9D1 VSNL1 VTA1 VTCN1 VTI1B VTN VWA5A WARS1 WASF2 WASL WBP2 WDR1 WDR37 WDR48 XPNPEP1 XPNPEP2 YES1 YKT6 YWHAB YWHAE YWHAG YWHAH YWHAQ YWHAZ ZC2HC1C ZC3HAV1 ZDHHC1 ZFYVE19 ZG16B ZNF185 ZNRF2

Column: nihms527372.pdf-7-Gene
Genes (5): ACE ACE2 MME NHERF2 SDCBP
